Paper: PMC12903644 (part 2 of 4)
Gene lists read by software from the paper's tables and supplementary files (Rummagene). Names were converted to human gene symbols, whatever the organism studied; row order is not kept.

Column: 12967_2025_7606_MOESM3_ESM.xlsx-Down_Regulated-Gene
Genes (2108): LARP4, SLC24A1, ZNF606, DISP2, NADK, CTSS, CHTF18, NTRK3, DECR2, NAPEPLD, DNAAF10, SLC25A35, ZNF260, PRKDC, XPC, CIITA, FOXRED1, LRRC8D, IFI35, CFAP418, IFIT1, CPM, OR51B2, FSBP, TKFC, MILR1, LEPROTL1, ZNF221, DNAH7, EPM2A, IL5RA, MCF2, CASP10, CREB3L4, CELF2, KRCC1, ZSCAN2, DLX1, EPX, CHAMP1, RRM1, TMEM218, FZD6, PHLDA1, ZNF319, USB1, TMT1B, CCND3, CCNYL1, CLASP2, P2RX5, ARHGAP24, CALCRL, POLR2K, CPS1, KDM4D, CHTF8, EXTL2, FASTKD3, MELK, ZNF551, SNCAIP, ZWILCH, ALDH1B1, SLC68A1, USP26, NCAPD3, HSD17B8, ASF1A, NUDT3, RPGRIP1L, SPRYD3, MAPKAP1, SPAG1, UMPS, C4A, DAGLA, ZNF585B, EXOC2, GK, LLPH, GOT2, PIEZO2, ZNF726, N4BP2L1, BDH1, ZNF485, PCDHA10, C1GALT1C1, GPR19, ZNF362, UCK2, PIK3R4, FUS, ANKFN1, KCNQ3, NNT, CD163L1, COMMD4, PXDNL, COQ10A, MMACHC, DDX5, DDX60L, LACC1, LMO3, HR, UTP11, PTN, SLC25A16, LZTS1, PUS7L, LYRM2, CNDP1, PDSS1, HNRNPH2, CNTRL, DBT, TSLIG3B, H4C14, SERPINF1, NXT2, JRK, TRUB1, PEX12, AREL1, FAM78A, CCNB3, GRAMD1C, XRCC2, FOXP2, CASTOR2, PLIN4, TIMELESS, KRTAP2-3, HSD17B2, HESX1, NCAPH, SAMD9L, IFIT3, ZNF490, MCAT, ABCB10, PCDHGA10, PLGRKT, ADCK1, KIAA0586, TRIM31, SPP1, GLDC, CEP162, FBXO5, H3C8, SLC30A8, XPO4, FKBP7, NEK8, ANGPTL2, SPN, SAMD5, IQCC, H4C12, ZNF594, CPSF2, UBE2T, POU2F3, MTFR2, SAMSN1, C5orf24, HGH1, BIVM, DHFR, CHST10, SERPINB8, PTGES, TSHZ1, BRCA1, SLC27A3, BAG2, KIAA0825, GPAA1, QDPR, POLA1, EVI2B, KRT80, FOXQ1, HACD4, DHRS11, TYW2, ALG8, RAB26, POLD3, ACAD10, PPIL1, FAT2, CABYR, PSPH, NUDT6, GRM8, HLA-DRA, AP1S3, PCDH18, ISL2, PRIMPOL, PYCR3, PLK2, GPR151, GOLGA8N, SLFN12, USP13, PCNA, SLC46A3, ATE1, SLC6A17, CAAP1, PHACTR1, RLN1, RANBP6, RAD51C, GINS4, CARD6, DDX28, HLCS, POLE, CLCN4, GPR158, ZNF658, CDHR2, LIG1, CYP2R1, ATP2B2, HSD17B4, MCM8, ABHD3, PCDHGA5, ANKRD7, ZNF660, ARHGAP18, MTAP, BORCS5, MKX, CCNO, SRGN, SMIM12, TK1, SIX1, VRK2, HECW1, CASP8, CENPK, SRSF7, LCTL, GNGT2, EIF5A, TFCP2, MDFIC, PLAC1, ERICH6, DGKE, RASSF9, MRPS10, BORCS7, TUT1, MOB4, SLC71A2, MOB1A, SLC25A19, CRY1, LYPD6, PTGES2, LYSMD4, LRRC8B, ARNT2, NUDT12, ATP6V0A4, CDC7, CYB561, TCHP, CARF, APIP, STRIP2, GPM6A, KCNIP3, ZMAT1, PIK3AP1, METAP1D, HACD1, APOL3, IFT70B, SYCP3, RARB, PLCB2, NDUFAF4, CD74, VKORC1L1, C6orf141, SNRNP40, GTF2H3, ACTL6A, LANCL1, FBXO36, TMT1A, TMCO6, DOK6, H3C6, KLHL18, RABL3, TAF6L, CENPW, LPAR4, CDK2, HPS6, MYLK, AIMP2, ARSD, HTR2C, ACADM, SSPN, FAM228B, PAPPA, AMDHD2, KIF6, TIMM23B, ALG1, RCN2, ATAD3A, DCT, PRPS1, NIP7, NTNG1, GPR17, ZNF572, APOC1, PKIB, ZNF239, MLH1, TMEM187, ZNF839, B3GALNT2, KIF13B, MAP3K5, TFDP1, ACSL1, ODAD2, TSPOAP1, SLC2A4, H3C1, ZNF816, CDNF, LCP1, KLHL27, RAG1, FANCF, C2orf72, FASN, DCLRE1A, ADGRL3, ENTPD5, CCDC89, RPA2, PFKFB2, POLE2, IL18R1, ARSG, SLC49A4, ZNF396, IFNL4, TJP1, ELOVL7, SETD7, H2AC12, H2AZ1, MMP16, WDR91, MARS2, MDN1, ZBTB9, MIXL1, MRPL16, ZNF790, WDFY4, ZNF608, CASP1, CORO6, ECM2, DSCC1, ID3, SRPK1, ZNF75A, MRS2, ACSBG2, C15orf62, ELMO1, TSPAN12, NOL6, KRABD2, ARAP2, GTF2H2C, AKNA, HMMR, SFMBT1, AKR1E2, PIGN, ALG14, COG8, F2RL3, USP40, SYT16, ARHGEF26, MYO6, ITGB8, C4B, LAP3, MANEA, ZNF268, RIOX2, ATR, SGK3, PSME3, EPB41L3, DISC1, BPHL, ADGRL2, ZNF100, ARPC5, CPED1, FDXACB1, AVIL, PIGS, ABCA8, PRMT6, TRNT1, MTTP, LAMA1, TMX3, H2BC8, MYO1F, LRRC51, CT45A10, EIF4EBP2, DIAPH3, NUBPL, SOCS4, AAAS, CBY1, TMEFF2, HOXD13, ALKBH8, TONSL, TMEM201, EXO5, RPGR, ZNF266, FOXC1, SPATA31H1, RIOX1, RBBP8, RAG2, PLK4, TK2, PARN, ZNF529, SLC39A3, EWSR1, TMEM267, CDCA7, ARHGAP27, PLCH1, PAX3, H3C13, SEH1L, EID2B, TRMT5, NAP1L5, NABP1, E2F6, HSPE1, CRELD2, PAFAH2, PDE8B, BTNL9, TMTC4, OCA2, SYCE2, H3C3, CHRNA5, TNFSF8, SNCA, RTP4, MYL12A, RAB40B, IER3IP1, GJC3, ING3, VBP1, ENTPD1, FAR2, WDR18, ELAC1, MARCHF1, THAP12, BCS1L, CYB5R5, ADAMTS3, EPM2AIP1, HMGB3, LRIG3, ZNF41, LAPTM4B, COA7, SLC25A20, ZNF181, ZKSCAN3, GRID1, CCT5, DNAH6, NDUFS1, SLC45A4, KIF20B, RPIA, RNF180, KRTAP4-8, MBLAC2, H2BC9, PAQR8, PRKACB, KBTBD8, DYDC2, PCDHB10, ZNF618, CCDC39, COPG2, RFK, DIAPH2, DARS2, MMD, DFFA, DCPS, LRRIQ1, SNRPD3, KCNMB1, SUOX, CFAP157, SLC26A2, CENPM, TIGD6, WDR12, POLR3K, ENDOD1, STARD7, PLEKHM3, DIO2, NCAPG2, MEF2C, PKN3, DEPDC4, OR51E2, CATSPERQ, SNAPC5, TTL, MECR, CYP3A5, UBE2D1, CSTF2, NTRK2, FER, FDPS, DKK2, RUMY1, AFG2A, MOCS3, SELENOI, MYBBP1A, STN1, SSTR5, NXPE3, HIBADH, TCTN3, RHOJ, HGSNAT, THBS4, TTC32, ZNF829, GTF2H2, GUCY1B1, SPRYD4, RAB40A, COQ7, LIG4, MFAP3L, TRIM68, EVI2A, SEMA3E, AMACR, CEMIP2, SETD4, FER1L5, GPD1L, TFAM, WDCP, QTRT2, KNOP1, EXOC6, SRGAP1, SLC38A7, GSAP, ZNF724, GCNT2, H2BC3, SAXO6, BLVRA, CYP1B1, ZNF641, WDR35, ADGRG5, VPS35L, PDE1A, TTLL11, DNAJC8, CARMIL1, MBNL3, SIRAL1, FABP6, GTPBP10, FUCA1, DNAJC10, H4C15, ZNF493, MED4, ZFP69, PARP1, HEATR1, BEX1, FRAT1, SPRTN, CREM, TGS1, EME1, ZNF107, GTF3C6, RNFT2, GSDMD, XNDC1N, APOO, FERRY3, TDRKH, FAM111B, TP53I11, NIT2, ITGA10, ME2, YWHAB, SYT1, DHX35, CDH8, RGS5, NAALAD2, NEK9, CDCA4, KRT34, CPSF3, FANCI, TIMMDC1, RNF125, NSUN3, PRIM1, GPAM, GEN1, H3-7, CFAP263, ZNF670, CHST14, ZMPSTE24, MPP7, E2F1, DERA, MAT1A, NAV3, SUGCT, CSTF3, LPCAT3, CNOT6, SKP2, DLC1, SLFNL1, DOLPP1, SLC19A2, RNF43, NCBP1, PPCS, SYBU, NOLC1, PCDHGB3, SFPQ, FH, CDK1, PRDX1, RPS6KA5, PLXNC1, ITGA6, BPGM, LIG3, OMD, MSH5, H4C11, SAMD9, COMMD2, PSAT1, ABCC6, GLRX5, PNPO, VEPH1, CACNA2D1, KRT7, NR1H3, NUTM2E, MARK1, IQCH, DCAF17, UTP20, PADI1, CUBN, ERCC8, TWNK, UBE2D4, PEX7, RBL1, ANAPC15, ANAPC5, BLM, SMARCAD1, PDE7B, ERH, VANGL1, BKGD, SAMD13, TMED6, WDR76, DAB2, ERLIN2, CTPS1, SCG5, C11orf16, SCFD2, ICMT, GBP4, HAT1, PARP9, SHMT1, ZNHIT6, FGF1, RBM8A, SMC6, CCR1, ASB13, AK7, MORN4, MYLK3, MYCBP, POTEH, TMEM17, ZNF391, GCH1, RAB28, SCYL3, GPR63, KIAA0040, ERCC4, KCNN2, MCM5, H2AC16, ADSS2, WRN, SRSF1, CADM4, NAXE, LRRK2, C2orf78, ACAT2, FTCDNL1, CDKL1, C5, AGMAT, ETFBKMT, SLC9B2, NSMCE4A, STEAP1, IVD, POSTN, PSG4, MBP, ZNF599, DUS2, IDE, TRIB1, LETM1, MRPL42, ERI2, WARS1, PITPNA, FAM241A, TOP2B, ARSB, RPA1, CFAP69, MAK16, PLA2G4A, ERBB4, C4orf46, GABRG3, LARS1, SPIN4, GUCY2C, MAP2K3, ZNF804A, DUSP19, PARD6G, DLD, TSPYL4, FBXO43, TRPM6, NPL, TLL2, KLHL4, MRM1, ZNF738, THSD7B, ZIC4, LCMT2, EID2, MRPS17, PDCD2L, OLFML3, FGF13, GABRA3, PGBD4, AXL, TRIM59, GART, HEATR3, TMEM186, SLC27A4, NUP88, LRR1, RASGRF1, DOCK11, ACSL5, GALC, KRTAP2-4, CTSO, GCSH, CEP41, CBX6, DUT, ANGEL2, BGN, CHST4, PRSS12, AP5S1, CD83, BAZ1A, ZNF620, MAG, MBOAT1, IFT56, MGME1, RAPGEF5, ZNF879, MYH7B, SPC24, C14orf93, ANKRD28, DTL, H2BC11, CSTF2T, IL7R, DLG3, PRXL2A, HEATR5A, ZNF518A, C2orf69, DNAJC24, QNG1, EEF1E1, PGAM5, TMEM35A, DHX33, STK38L, VPS33A, ASRGL1, AZGP1, TPK1, LRP8, ACACA, H3C15, AGA, FANCL, SAE1, DHX58, PRDM8, GDF7, NLRP10, FBXO32, WBP4, ANKRD16, DPH6, FAM24B, PHOSPHO2, SLC35B4, VCP, ASPNAT, DHFR2, PEAR1, MBTPS2, EID1, VWA5A, PHTF1, CCDC138, TMEM177, IFI44, S1PR1, MRFAP1L2, CMKLR1, H1-5, RNF170, FAM111A, NUP93, CENPH, MPHOSPH6, BEND3, GUF1, ALDH3B1, POLA2, ASAH2B, LARP7, ZNF519, GVQW3, TTC5, PAEP, FKBP1C, TFDP2, BRCA2, NEK5, ALG6, SERTAD4, SETMAR, TOE1, RASEF, EHHADH, TRDMT1, ANO5, HS3ST5, RBM12, ANPEP, OMA1, GALNT15, TARBP1, FEN1, CD53, H3C12, TCOF1, NDUFAF1, TUBGCP3, MAN1A1, C1QTNF6, EMP2, VARS1, FMN1, CDC45, FCSK, PLXNA2, CREB5, NHERF1, TXNRD3, KCNJ2, DHRS7B, ACSM3, UNC5C, NRGN, CSF1, PCDHA6, HHEX, HMGB1, PDP1, GALNT7, STMN1, PDHA1, PDCD1LG2, PSG1, NAPRT, OAS1, C12orf60, H2AC19, MPV17L2, RAD54B, DCLK1, WDR88, SLC39A10, SDAD1, HLF, METTL2B, MRE11, SMIM19, DEPDC1, POP1, ADAM22, ARMCX4, GMFB, EPHA3, ESCO2, UBLCP1, NIPAL1, CTBS, UCP2, KLF15, FGF2, PUDP, ERCC6L, SRD5A3, LHX4, SNRPD1, SPCS3, CNDP2, PRORP, CNPY2, CCDC169, AGPS, ARL13B, ABCA3, USP51, TNFSF4, SESTD1, ZNF514, ISL1, LRG1, TTC8, H2AZ2, SLC35C1, CROT, URB2, MIPEP, ZNF843, ABCF2, PUS1, TMEM209, H2BC7, NUDT15, GINS1, FOXRED2, CDC25A, PPARGC1A, WDR77, FAM217B, HECW2, GGACT, DIS3L, CTH, RIN2, MAGOHB, CNKSR3, PSG5, B3GALT9, CDC42EP3, ANKRD44, PADI3, TCEANC2, KLHL12, HSD17B6, NPTX1, POGLUT1, CD177, NF2, SOX4, DDX11, PRMT3, UFSP1, LIAT1, ACBD7, HMBS, PLXND1, CDC123, RXFP4, FAABTP, TM7SF2, C1GALT1C1L, COLGALT2, OSBPL3, RNF157, BRMS1L, PRH2, FCGR2A, SLC35G1, NLRP11, LNP1, PTER, IFT27, PRPF40B, THSD4, PPIC, ABCD3, KRT81, PPM1H, ALPK1, SLC25A33, CCNJ, C2CD5, FARP2, SPC25, PZP, ZNF780A, OSGEPL1, RBM45, ADAT2, ABCA13, TXNDC16, RAD51D, GAR1, THAP2, PNPT1, LRP1B, DSE, TBL3, ATP6V0A2, TRMT6, SYNJ2, LRRN4CL, CFAP126, STXBP4, DCAF4, ZNF302, TMEM117, CHAC2, GLIPR1L1, NLRC3, ANP32E, TMEM168, LUM, TRMT10C, BMP6, FECH, FANCD2, NCR3LG1, TMEM237, HFE, FAHD2B, ZNF704, VSIG10, RFC4, DROSHA, SMIM30, CRADD, THAP10, ATP2A2, EYA1, SLC36A1, AIF1L, BYSL, PLAU, ALDH1A3, BRIP1, AMD1, CREB3L2, IRAK1BP1, SCRN3, SOCS3, CAPS2, ZNF892, UQCC2, THOC3, TIPIN, CABLES1, ANXA2R, POLR3G, PDE4D, SPTBN2, AASS, MGA, RRP9, STOML1, MTRR, LMNB1, RFXAP, COG2, ZNF528, C3AR1, APOL6, MTFMT, DMAC2L, H3C2, TRHDE, RHBDD3, HOXC13, CHML, SFXN5, MOCOS, LANCL2, TSPAN19, TOMM40L, NMI, NDOR1, DCTPP1, SRSF2, SPPL2A, SLCO2A1, TRIM49, PPM1L, ATP5MC1, OAS2, ATRIP, E2F2, ADAM23, ENPP1, SLC35A4, PCSK7, CENPO, DNAJC12, UBIAD1, ELAVL2, DEPTOR, BMPR1B, OR10H5, SAMD12, HNRNPAB, ETV1, AIRIM, RECQL4, SLC7A2, H2AC14, MR1, ENDOU, MX1, EML5, ANKRD31, KCNJ12, ALG10, RFWD3, BDH2, BDKRB2, RAD54L, AGL, CCDC150, POLR1F, IRX5, STAG3, SPA17, HERC6, BCDIN3D, TPO, B3GALT1, TLR4, TAF1A, DNA2, TOR3A, IFIT2, AASDHPPT, GFM1, ABCC4, ZSCAN31, TAF7, TMEM220, TTPAL, MEGF9, PAK1IP1, RRP15, PCDHB9, GDPGP1, CYREN, ME3, KIFBP, ADHFE1, VSNL1, MAPKAPK5, PXMP2, TTF2, FAM86B2, RUMY4, DNAJC11, FZD1, PFAS, TENT5B, C1QTNF2, PPIP5K2, H2AC21, ANXA7, CCDC25, IFI16, GSPT2, NALF1, HOXD9, PASK, DOLK, CENPV, CCDC102B, DCDC2, ZNF416, SOCS2, ALG10B, PLPP3, MCTP1, NASP, ELOVL6, ADAMTS17, PRMT9, ACVRL1, MTBP, FSHR, PARS2, ACSL3, MIS18A, DSEL, POLR1A, TEDC2, LBHD1, DNPH1, PCOLCE, DYNC2I2, SERF1B, MAGEA1, EDEM3, SLC38A10, TFPI, CYP2U1, H2AC20, NLRX1, FICD, CPT2, MRPL13, SPDL1, PYGO1, MORC2, PURB, MPP4, CAD, HAUS5, CD22, ATP8A1, PCDHGB1, PROM2, KAT14, COLEC12, NBPF3, GPR180, TMEM140, USP45, GCDH, TMEM175, DBR1, ZNF232, CHRND, ITPRIPL1, COMMD8, COX16, FHDC1, SPTLC3, ST8SIA5, HLA-DPA1, PTPRD, ZNF385D, SLC16A9, ARL5A, TMPRSS15, PCDHGB2, XYLB, SALL4, RP1L1, TPCN1, OGFOD1, THBD, NLRC5, AGBL3, HEMK2, NALCN, ELMOD2, CEBPZOS, APOL1, PDGFRB, GBP1, PDIK1L, MCM4, WWC3, SLC5A6, ADAM28, ANAPC13, EDNRB, NOP16, ARL4A, PLS1, GEMIN6, DMD, MAP10, ACCS, SRBD1, PTCD2, HMX3, SV2A, UTP15, HDHD2, MACC1, KCNAB3, SHC3, FAM86B1, MSRB3, MCM6, KDR, MCM9, ALDH16A1, ATAD2, PIGX, IL1R2, ESRRG, DDX10, LRRC1, KIAA1217, MECOM, RPUSD2, OXCT1, SLC38A12, ZNF18, DNAH12, GLIPR1, CENPQ, CBR4, PSMC3IP, ZNF287, FMO5, TTLL1, TNFRSF13C, PIGM, PBK, APEH, DUS4L-BCAP29, TLCD2, NME1, FZD4, DTWD2, PLAAT4, ANXA1, TLR3, EXOG, NUP155, IFIH1, TMPO, TANGO6, DHCR24, SELL, ERI1, NAT1, UTP3, MAGEF1, RORC, OPLAH, LYRM7, ZC3H4, TSEN2, RFT1, HDAC9, FKBP5, KLHL42, ENOX2, OAS3, TMC6, SKIDA1, H3C7, EPHX4, SYK, RBM24, THEM4, CBX5, SLC9A8, PMAIP1, H3C14, FAM184A, IMMP1L, HAUS8, KRT222, CCN1, PCCB, NUP35, UHRF1, ZNF367, SYNJ2BP, LEF1, OLFML2B, CRHBP, RIBC2, AKR1B1, H2BC18, TIA1, RUMY2, GIMAP2, NCOA5, HRK, KLHL5, RDM1, PSKH1, AGK, LCP2, BMAL2, MKS1, ARHGAP28, H2AC6, MYBL1, SCO1, TNFRSF11B, H2AC4, BRI3BP, IL1B, MLXIPL, CD99L2, CMTM6, CYCS, PIK3R3, XKR3, SEPHS2, NAGLU, FAM20B, POP5, FXN, DTD2, SUV39H1, NPY1R, HARBI1, CNTN4, MCM7, FAM50B, C21orf91, TMEM185B, WDHD1, AP4B1, H2AX, BCLAF1, PCDHGB7, NWD1, TNFRSF1B, GDPD1, ZBTB24, DDIAS, MAPK10, SCUBE1, SMC1B, DDX60, GCFC2, NSUN6, NSL1, ADRB1, PCDHB11, H2AJ, NLRP9, CRYBG1, PIWIL1, AP3M2, NIPA2, STEAP2, RFPL4A, NTHL1, HOXA1, MAP2, CNTD1, FARSB, HGF, SLFN5, CLDN4, LTV1, MYPN, TTC12, PCGF6, RCBTB1, TRIM14, ZNF488, API5, CHST2, MRFAP1L1, GCA, TRA2B, HLA-DRB1, WDR3, CETN3, TMEM126B, RBBP6, MYBL2, PCBD2, WDR31, GIMAP6, SMARCD2, FOLH1, PLEKHG4, SLC4A4, PTPN22, NAE1, RIOK1, NNMT, NUP37, GDAP1, PLEKHA6, MZT1, GPR68, PPP2CA, PPP1R3D, DENND1B, BACH2, SLF1, FERMT1, NIPSNAP3A, TRIM74, DSN1, WNT3, ARHGDIB, H2BC10, SAMHD1, LMOD1, HS6ST2, RXYLT1, TYRP1, DDX20, USP46, DCK, PCDHGA8, POLR1B, WDR4, ACTN4, EMB, C21orf58, ATPSCKMT, ORC6, HOXA10, BBS10, MRAS, NEK4, AP5M1, SLC7A11, RHOQ, POLR3B, LYAR, ALDH6A1, HOXC8, PDE3B, RNFT1, DFFB, ADGRL4, DNAJC6, MSTO1, IKZF1, TRANK1, PLPP6, PCDHA4, CCT6B, KSR2, FRMD4B, NTN4, B4GALNT1, PCDHA11, CACNB2, CYSLTR1, PIGW, H3C10, ZWINT, ADGRB3, SNED1, KYNU, HOGA1, PRUNE2, PCDHA2, IFTAP, HNMT, MRPS28, CHRNA10, H4C8, AMIGO1, TADA2A, HNRNPM, TSEN15, RYR2, GFUS, LAS1L, SPMAP2L, NOS2, UBA7, PIK3R6, TMEM131L, NUP42, FLAD1, KICS2, CFAP299, CCDC51, STRBP, CCNE2, SCNN1A, ADAM11, SDK2, SLC25A13, NBN, RAB31, TM4SF1, LOC728743, SRSF8, SFXN2, MCM2, TMOD2, DNMT1, TEX19, NUFIP1, OTUD6B, MMAA, IRF1, SMOC1, EDN1, GON7, C19orf73, HERC2, TMEM154, ZNF280C, TMCO4, COQ2, ETFRF1, CDC6, EOGT, TXNDC9, SPRING1, BCL2, PYCR2, PDE4B, RTN4IP1, PCDHGC3, H2AC8, H4C4, HSPA1A, STAT2, HELLS, EFR3A, CMSS1, CSRNP3, LIN52, ITGA4, MTRES1, MTOR, INTS14, SUSD5, DGCR8, TRIM45, NDUFAF5, MREG, FANCA, RMI2, SIGMAR1, PCDHGA11, MAD2L1, SNX19, MDK, C1orf216, UNC5A, ZBED8, MATN2, AASDH, RWDD2B, ZNF214, MAT2A, SLC9A9, LYPLA1, TEX30, FAM81A, RNASEH1, PXMP4, DPH2, RABEPK, ABHD11, ABAT, BEX5, SH3BGRL2, ATAD5, GRK3, EIF5AL1, UCP3, CC2D2B, ISOC1, SLC2A12, AIFM1, RFX5, MOB3B, SMKR1, KBTBD11, TARS2, H2BC13, ZNF347, CFAP57, PRNP, NUP107, PNO1, GNB3, GPR39, ADGRA2, IQCE, TBC1D8, TEK, NOP56, PPARGC1B, RBM12B, CHAF1A, TMEM128, RHOBTB1, CELSR2, ANKRD29, LNX1, SMC1A, KCNIP1, KANK1, MARS1, SELENOP, CCDC192, CDC14B, TRAM1L1, H2AC13, IFRD2, HINT2, RNGTT, EBNA1BP2, KIF11, PCDH15, PIH1D2, CYB5A, MCM3, ZNF300, LFNG, ELAC2, FIRRM, SMOC2, EEF2KMT, PCDHGA2, PI4K2B, LRRIQ3, LGMN, ZGRF1, INO80C, HLTF, SLX4, LRRTM4, EPHA4, COQ3, SCG2, EIF2B3, CHRNA7, LBR, GLO1, SPATA17, SDC1, MCCC2, ZFP62, SH3TC2, CEP78, ZNF19, ADAT1, PODNL1, RAD21L1, NDUFC2, LRATD2, PPP1R10, ZNF684, DOCK10, AP1AR, COPS7A, COX18, CRACD, PCYOX1L, TRIM27, RUMY3, STEAP1B, ZFAND4, MNX1, CCDC71L, NQO1, PROZ, SANBR, INTS9, WASHC5, FBXO39, CHRNA3, GOT1, GALNT1, TRUB2, BTBD8, PYM1, HSPBAP1, CCDC191, CACNA2D4, H2BC17, PBX1, EXOSC9, MYB, TMSB15A, RDH10, NRROS, KBTBD6, PITX2, DMAC1, PET117, ZNF681, SHLD3, CYP20A1, GFOD1, KITLG, LRRCC1, MCM10, KIAA1143, LPXN, PMS2, FKTN, ACADL, PCDHB12, PCDHGA6, IMPACT, G0S2, ALDH4A1, RAB9B, CARNMT1, SUPT16H, NHLRC2, ZBTB32, ANTKMT, SCLY, OGDH, RRS1, CCDC71, GFM2, PCDHB14, DYNLT1, H2AC15, TIGD4, NFE2, ALDH1L1, C6orf120, PCDHB15, JPH2, APOBEC3B, GINS2, SCN5A, PDCD4, DCPH1, PSMB3, ZNF786, PPM1K, PCYT2, EXO1, ATF7IP, SDHAF4, PEPD, CAMKK2, ZSWIM3, TASOR, RFPL4AL1, HYKK, TECPR1, LIPH, TECPR2, CNTNAP2, SEMA3A, AGFG2, NDRG4, URB1, KCNJ3, AUNIP, SERPINB2, B4GALT6, H4C1, TACC2, KCNQ5, EIF3A, TRAIP, FHAD1, TMEM181, CLSPN, MSH2, PDK4, NKX3-2, FBXO4, ZNF501, PDF, CLYBL, JMJD8, FUZ, C17orf75, RAD51, PRDX3, CHUK, RFC3, SEMA6B, ETAA1, CLCN5, ZSCAN32, TMEM33, MON1A, SLC25A15, PYDC5, A2M, ZNF689, RUVBL1, GINS3, TYRO3, L3MBTL3, C11orf71, TNFRSF21, LY96, FAM133A, ACTR3B, C4orf33, SLC20A1, PCSK5, AQR, HSPA4, ZBED11, PIGK, KLRG1, DDX21, ZNF772, TIMM8A, ZCWPW2, CARD16, CSF2RB, MCRS1, EXOSC6, PPP1R9A, H2BC12, TMEM62, GPR85, RAB23, NCKAP1L, NAAA, STMP1, MARVELD1, PDGFB, ASPM, TAP2, SGCD, ABCB8, SOAT1, FAXC, PSMD1, SPRY3, RAD51AP1, ARL15, LRRC17, CCDC122, ASF1B, SPATA1, ADGRA3, OSGEP, BRD7, PKD2, HSP90AA1, L3MBTL2, BRME1, ARHGAP15, SRSF6, SMAD1, VPS50, CA7, ANK3, ATXN7L3B, RANBP1, EN2, ACAT1, SMIM10, PAQR3, ANKEF1, ARHGAP11A-SCG5, SGCZ, BTD, RMND5B, OSTM1, PHF6, HIGD1A, DACH1, CTSC, DCLRE1B, ARHGEF28, PCDHB13, PANK3, DKC1, DKK1, REXO5, IDH3A, ASAH2, TRAK2, WDR46, CHAF1B, PRDM5, MLYCD, WWOX, H2AC11, DMBT1, ABHD12B, CFAP54, MRPL24, C22orf39, PTPMT1, SLC35D4, SRM, ZBED3, VMA21, MMS22L, UNC80, ZIC5, KNTC1, ANKDD1B, C2orf68, GK5, PDCD11, PROM1, AIFM3, GNPDA1
